Paper: PMC9713286
Source: Rummagene, which extracts columns of genes from supplementary tables. Genes are given as human symbols even where the study used another organism, and not in the table's order.

Column: mmc2.xlsx-Sheet1-Gene
Caption: Supplementary Data 1
Genes (26): SLC30A8, DGKB, SPPL3, SND1, THOC7, UBE2E2, E2F3, TNKS2, ZNF800, ALDH2, KIF11, PTPN11, CDC123, CDKAL1, KCNQ1, ATG16L1, EXOC6, IGF2BP2, HECTD4, CPEB3, PAX4, HNF4A, IDE, HHEX, HNF1B, LEP
